Paper: PMC8474195
Gene lists read by software from the paper's tables and supplementary files (Rummagene). Names were converted to human gene symbols, whatever the organism studied; row order is not kept.

Column: mmc2.xlsx-SK200011-014_L1607-088_192521_D-Genes
Caption: Supplementary Table 2
Genes (26): ROS1, TBP, ALK, CCND1, NTRK1, MLH1, EGFR, LMNA, CDKN2A, ITGB7, ATM, TP53, NF1, MYC, SMAD4, RB1, STK11, MSH2, PTEN, PIK3CA, HMBS, BRCA2, RET, SF3B1, NOTCH1, CTNNB1

Column: mmc2.xlsx-SK200011-014_L1607-088_192521_D-Strand
Caption: Supplementary Table 2
Genes (18): CTNNB1, TP53, ALK, MYC, CDKN2A, TBP, ROS1, NF1, STK11, CCND1, NOTCH1, ITGB7, NTRK1, EGFR, HMBS, RET, MSH2, LMNA

Column: mmc1.xlsx-Supplimentary1-ver2-Genes_Exons
Caption: Supplementary Table 1
Genes (71): MAX, ZNF217, BRCA2, RB1, MYO18A, RET, NF2, MCL1, NPM1, GATA3, RHEB, BCL2L1, MDM4, CBL, ITGB7, NTRK1, STK11, TSC2, APEX1, IDH2, MED12, HMBS, TERT, BCL9, GNAS, EGFR, CDKN2A, TP53, PIK3CA, CDH1, ALK, CCND1, CDK4, MYC, DDR2, CD274, BRCA1, SMAD4, AR, IL6, MPL, BTK, CDK6, SF3B1, ROS1, ACVRL1, GAS6, BRAF, ARAF, KIT, CTNNB1, MSH2, FGFR2, NKX2-1, MLH1, MET, NF1, APC, IFITM1, NOTCH1, ATM, PTEN, FGFR4, MTOR, AKT1, TBP, MDM2, SMO, PNP, LMNA, CSNK2A1

Column: mmc1.xlsx-Supplimentary1-ver2-Variant_ID
Caption: Supplementary Table 1
Genes (49): MPL, APC, CSNK2A1, MED12, NPM1, MAX, MDM2, APEX1, AKT1, PNP, EGFR, ARAF, RHEB, KIT, FGFR2, CCND1, STK11, FGFR4, NF1, CDK6, TSC2, IL6, MYO18A, CDKN2A, BCL2L1, AR, BTK, BCL9, TERT, NKX2-1, BRCA2, CBL, BRAF, ZNF217, CDK4, CD274, PTEN, GNAS, CDH1, DDR2, SMO, ACVRL1, MET, NF2, MDM4, MCL1, IFITM1, MYC, GAS6

Column: mmc3.xlsx-LOGIK_VariantMetrics-UserFilter-Unnamed_7
Caption: Supplementary Table 3
Genes (52): CNTNAP2, LRFN5, PDGFRA, FBXL7, SLC18A3, TRHDE, NPAP1, BRCA1, BRINP2, NAV3, KCNB2, CRMP1, PIK3CG, TMEM200A, SLITRK1, HTR1E, P2RY10, SLITRK5, HCN1, TRPS1, UGT1A1, CA10, APC, RALYL, TP53, TRIM58, KCNC2, BCHE, HTR1A, GBA3, DCAF12L1, MET, DSCAM, THSD7A, ASTN1, KEAP1, ZNF521, USP29, SLITRK4, CTNNB1, EGFR, KIT, CRACD, ERBB2, ZFPM2, PIK3CA, KPRP, RET, TNR, KRAS, CNTN5, ZIC1
